Source: Rummagene, which extracts columns of genes from supplementary tables. Genes are given as human symbols even where the study used another organism, and not in the table's order.

Genes (37): CCL1, CCL11, CCL17, CCL19, CCL2, CCL20, CCL21, CCL22, CCL25, CCL27, CCL28, CCL4, CCL5, CCL8, CCR1, CCR10, CCR2, CCR3, CCR4, CCR5, CCR6, CCR7, CCR9, CD163, CX3CL1, CX3CR1, CXCL10, CXCL11, CXCL12, CXCL14, CXCL16, CXCL9, CXCR3, CXCR4, CXCR6, HPRT1, SELL
Column: 1297-9716-44-98.pdf-8-Gene

Genes (14): CCL1, CCL17, CCL19, CCL2, CCL21, CCL25, CCL27, CCL28, CCL5, CCL8, CXCL10, CXCL11, CXCL14, CXCL16
Column: 1297-9716-44-98.pdf-8-Alternative

Genes (22): CCL1, CCL11, CCL17, CCL19, CCL2, CCL20, CCL21, CCL22, CCL25, CCL27, CCL28, CCL3, CCL4, CCL5, CCL8, CX3CL1, CXCL10, CXCL11, CXCL12, CXCL14, CXCL16, CXCL9
Column: 1297-9716-44-98.pdf-14-Unnamed_0

Genes (15): CCR1, CCR10, CCR2, CCR3, CCR4, CCR5, CCR6, CCR7, CCR9, CD163, CX3CR1, CXCR3, CXCR4, CXCR6, SELL
Column: 1297-9716-44-98.pdf-16-Unnamed_0

Paper: PMC4015119
